Paper: PMC8070612
Gene lists read by software from the paper's tables and supplementary files (Rummagene). Names were converted to human gene symbols, whatever the organism studied; row order is not kept.

Column: thoraxjnl-2020-214986supp005.xlsx-PDGFRA_Donor_vs_IPF-PDGFRA
Genes (302): GM2A, SCIN, PTX3, STMN1, EVL, GPR141, CD9, TMT1A, IL18R1, SGK1, IL1B, LYVE1, SEMA4B, TIMP3, MYO1D, CLEC4E, PDE4B, H2BC14, CRISPLD2, ADAMTS2, CYBB, SULT1B1, FAH, EPB41L1, DPYSL2, CTSK, IL1R2, HSD3B7, PRKCE, VSIR, HK2, PTTG1, DENND11, EPB41L2, AQP3, FCMR, NISCH, ADAM10, FN1, RARRES1, SIGLEC10, NRP2, SAT1, CCR5, ECM1, LIMA1, TREM2, SEPTIN11, ARHGAP31, MFSD6, DDIT4, H3C2, H4C9, P2RX7, NPC1, H2AC13, EHD1, LAMB1, RPS4Y1, PCED1A, GPC4, VIM, SEC61A2, H1-4, RRM2, PTMS, LPL, B3GNT7, CD93, SLC29A3, OAS3, CLDN23, TGM2, H2BC9, MMP12, GLT1D1, MYD88, CORO1A, TBC1D1, TFPI, STING1, PEA15, FOLR3, SLC25A37, ADPRH, NIBAN1, FPR1, UIMC1, PLXNB2, FAM20C, FABP5, HLA-DOA, SLC28A3, ANKRD29, GPNMB, PNN, SLC44A2, SEL1L3, HECA, SFTPA2, DHCR24, EDNRB, TM4SF19, IL2RG, ACADVL, GSN, PIEZO1, LRCH1, IFITM1, EBI3, MREG, CHIT1, IRAK3, MTSS1, SFTPC, CD48, ABHD2, SLC9A6, EGR2, CLEC5A, SLC37A2, TP53I11, LXN, PCK2, RNASE2, FBP1, CRIP1, ACE, PRIM1, EVI2A, TUBA4A, TRPV2, RIPOR2, SERINC5, ANGPTL4, CDKN1B, SEMA4D, SLC39A11, G0S2, ST3GAL5, KIAA0930, PIK3CG, ZBTB34, TBXAS1, NRP1, CD276, ABCG2, SFTPA1, PSTPIP2, RAC2, PALLD, PLA2G2A, PGS1, PGC, ARL4C, DST, SPP1, VKORC1L1, CLCF1, ARID5B, PROS1, DPYD, MPC2, MMP2, PBX3, CA12, CD4, DNAJC5B, RAPH1, RRM1, FAIM, CCND1, GNPTAB, UGCG, SDC2, SPINT1, PRMT2IP, PPBP, MXD1, ZHX2, RASSF2, MKI67, METTL9, RNF19B, S100A8, JAKMIP2, CHI3L1, FXYD6, ALDH1A2, AMPH, FRMD4B, PRKACB, MASTL, CALM3, GGTA1, PREX1, IL1R1, TDRD3, FNIP2, LY75, RNF24, CA2, ATP2B4, ARID3B, CD163, EREG, HS3ST2, MMP7, GZF1, FRRS1, DDX3Y, ATF3, SOCS3, AGTPBP1, NAIP, H3C12, FLT3, EPS8, DOP1B, H3C3, ADGRG3, FBLN5, MFGE8, SRD5A3, LITAF, GBP3, SIGLEC5, KLF13, ITGA6, FLT1, F13A1, HACD4, TPST1, H2AC14, DAAM2, CDCP1, TGFBI, ATP1B1, BCL3, RHOH, DNAJB1, UBALD2, DCSTAMP, MYOF, CIRSR, DHRS9, EMB, HELB, VWA8, TFCP2L1, MMP9, RGCC, NQO2, TLR2, LILRB4, MITF, ASAP1, UBE2C, CBLB, CSF1, MRAS, GALM, FCGR1A, NAAA, HTRA4, SPARC, CCL22, FAM193B, MFSD12, NMRK1, DCN, NPHP3, BCL2L11, WARS1, ACSL1, CD36, HCLS1, NLRP3, FDX1, FKBP5, SLC11A1, TPX2, OLFML2B, FARP1, SELENON, FGD5, SH3PXD2B, SLAMF7, ETS2, RASAL2, HPGDS, ADM, ST8SIA4, PRXL2A, LTA4H, ATP6V0D2, MYO1E, FCAR, NUSAP1, A2M, PTGER2, SLC17A5

Column: thoraxjnl-2020-214986supp002.xlsx-Antibody-Antibody
Genes (11): SFTPC, PLIN2, TP63, ITGB1, CD34, PTPRC, PDGFA, HOPX, AGER, MUC5B, ABCA3
